Paper: PMC9675606
Source: Rummagene, which extracts columns of genes from supplementary tables. Genes are given as human symbols even where the study used another organism, and not in the table's order.

Column: ECAM2022-5752803.nxml--Gene
Caption: primers of qRT-PCR for iNOS, CD86, CD40, IL-6, PPAR-γ, and HO-1 are listed in **Table 1**  Primer sequences used for qRT-PCR amplificationiNOSCD86CD40IL-6PPAR-γHO-1GAPDH
Genes (5): CD40, CD86, GAPDH, HMOX1, IL6
